Paper: PMC7858703
Gene lists read by software from the paper's tables and supplementary files (Rummagene). Names were converted to human gene symbols, whatever the organism studied; row order is not kept.

Column: 41380_2020_855_MOESM4_ESM.xlsx-SupTb_2-Supplementary_Table_2_TSPAN5_partner_proteins_in_iPSC-derived_astrocytes_as_determined_by_mass_spectrometry
Caption: paired RNASeq reads were aligned with STAR [22] against the UCSC human reference genome (hg**1**)  Supplementary Tables
Genes (848): PRDX2, SRSF6, TCP1, PPIA, GADD45GIP1, PMPCA, AP3M1, RRP1, LUC7L3, HSP90B1, GSK3A, HEATR1, ST13, TMPO, SAR1A, RIOX2, GDI2, G6PD, PTBP1, UBE2K, STEAP3, PSIP1, C5orf24, DAPK3, PSMB6, TUBB4A, BSG, RAB8B, LMO7, CHCHD3, HNRNPCL2, ENO3, FKBP8, LAMB1, NES, CCT5, CNN2, RRAS2, CNN1, UFSP2, RPS3A, DBT, HNRNPM, CNTLN, HMGCS1, GART, COL1A1, HDGF, PSMC4, UTP15, RAC1, GSN, SRP54, ETFB, RPS25, KPNA4, TAGLN2, PSMA3, DCTN2, DKC1, RPL29, MRPS15, MRPS7, BAX, PRPF19, RPL12, H2AC12, PKM, RPS18, RPLP2, PMVK, PSMC1, PSMD11, YWHAE, VAMP7, SLC25A6, CSK, VBP1, RTN4, RPL4, SMARCA4, FASN, CD2BP2, PRDX6, EIF4A3, RAB5B, CAPZA1, PHGDH, FBXW11, RPS23, ATP5F1B, EIF3G, RAB6A, CALU, PPP3CA, NCLN, UQCRFS1, LDHB, NUCB1, CEP44, ARL3, FAR1, CCT6A, P4HB, CPA3, LDHA, PRSS2, ANXA11, YARS1, YBX1, PSMD10, LMAN1, RPL19, G3BP2, SERPINE1, RPL18A, HCFC1, POLDIP3, RAB11B, ALDH2, TPM2, DBN1, DNPEP, PACSIN3, GOLT1B, WIPI1, PDIA6, OXCT1, HNRNPH2, FGF2, SS18, SAP30BP, VAT1L, GLO1, TBR1, VASP, PPP2R5D, HMGN1, ARCN1, SSB, DCAF13, RPS10, LIN7C, MYL6, EEF1A1, TMX3, RPS4Y2, PPP1R7, RAB7A, UBA5, MACROH2A2, MYH10, NTPCR, PSMA7, EIF4A1, AHCY, HNRNPAB, PGAM1, PYM1, RAB8A, ERP29, RPL26L1, DDOST, MAT2A, FNTA, ARHGDIA, PRDX4, PCYOX1, CMAS, LRRFIP1, BACC1, BID, SNRPD3, DNAJA1, UBAP2L, RBFOX2, GOPC, RPL15, ZHX3, HSD17B10, RPL13, TUBB6, PCNP, WDR1, GSTM4, PSMD12, RBMS1, RPL24, PRRX2, CCT7, ACTG1, POGLUT1, PTPN1, SRSF10, ASF1A, SMCHD1, ITGAV, CLIC1, RPS9, RPL27, ERO1A, HAT1, PAWR, MRPS34, IFT27, UCHL1, SNRNP200, SH2D4A, POLR1B, ASCC3, UGP2, HNRNPD, NXN, ALDH9A1, RTRAF, ARPC3, FBLIM1, BAIAP2, ALDH7A1, JPT2, CKAP5, WTAP, MYL9, INA, ABCA1, PRDX3, AHNAK, CFDP1, SERBP1, RPL11, RAB10, NUCB2, TRIM28, RPS16, PTBP3, GRSF1, ITPRID2, RPS20, HSPD1, MRRF, ATXN2L, LEMD2, ETF1, NNMT, PHIP, SUFU, RPL18, PRRC2A, MARCKS, EIF4A2, PPP2R1A, ETHE1, NUMA1, DDX39A, RPL7L1, EIF2A, RPSA, PSME1, NUDC, PDLIM7, APMAP, HSPA1L, COPS2, IQGAP1, DNAJC13, MYL12A, KPNA6, H1-5, CAP2, CNN3, TSG101, G3BP1, CAPNS1, PLD3, CELF1, TUBB2A, TXNDC5, VAT1, IFI16, GPX1, GBP1, MYOF, RPS8, HMGA2, FLNC, FIGNL1, SRSF3, MACROH2A1, PYCARD, MAP1A, CSTF1, HADHB, RPL17, RPS14, RPL21, DDX17, RPL23A, STMN1, EIF1AD, RAB31, CHTF8, CTBP1, AAMP, HNRNPH1, TFRC, IMPDH2, GBF1, NDUFS3, EDF1, PTMS, CAPZB, MGAT1, QDPR, DTD1, RRP9, MINDY3, YWHAQ, FLOT1, DDI2, NT5C, RPS3, CCT6B, SHC1, NIPSNAP1, PDAP1, YIF1A, RBFOX3, YWHAG, FLII, SYAP1, SEC22B, FSCN1, PSMB5, HMGB1, AZI2, PRPH, CBX3, PRKAR2A, GRN, TUFM, RPS5, MRPL11, HNRNPR, SMTN, SAMM50, COMT, TPM3, PEBP1, RPL34, PSMD4, CFL1, TUBG1, DDX5, RPS19, SRSF7, TAGLN3, WARS1, PCMT1, PBX1, LSM12, YTHDF3, SYPL1, PA2G4, RAB32, LASP1, DNAJB4, EIF6, RPL14, RCC1, ATP5PD, SYNCRIP, ISOC2, VPS29, ALDH1B1, MOB1B, SPTLC1, NUDT21, ALDOA, MYLK, RPS2, BLVRB, ATG5, DEK, GPI, PLIN3, PDIA5, PSMA8, RNH1, RPL26, KHSRP, VRK1, HEBP1, DPM1, NUDCD3, GORAB, NT5C2, TFAM, EIF2S2, RPL23, ACTN2, RPS28, PLEC, SF3A3, EIF3K, ARHGAP1, RTCB, CHEK1, HARS1, PRKAR2B, TUBB, ILK, FH, FUCA1, TLN2, TOR1AIP1, HP1BP3, FARSA, STAU2, GRWD1, BAD, IKBIP, CCT2, H4C1, RRBP1, TEAD3, EIF2S3B, NDUFB10, ACTN4, FIP1L1, CMPK1, RO60, FAM3C, UCHL3, PDCD11, MRPS23, CCT4, SGPL1, RPL10, SF3B2, RAB13, XIAP, CRTAP, UEVLD, PABPC1, DLD, SVIL, OXSR1, RAB2B, NACA, RAP1A, RCN1, NOC4L, ATL3, CBX5, TAGLN, MRPS30, PGRMC1, SNRPB, RUVBL1, ATXN10, P3H4, CALD1, FN1, FAM168A, TIMM23, LAMC1, RRAGC, PSMC2, DIABLO, RBBP4, SPTBN1, SLC2A1, CHLSN, YWHAH, SF3B4, RAB1A, ZNRD2, GDI1, ACTR3, UBA52, PSMC3, MYH9, PMM2, NMT1, TOMM22, DDX49, RAB18, SDF4, FAHD1, NSFL1C, GSTP1, H1-1, PMPCB, STK24, YWHAZ, TPD52L2, EEF1G, PPP5C, PABPN1, TUBA1C, NDUFV2, DARS1, RPL8, PGRMC2, SNRPA1, SRSF9, DDX19A, RACK1, TSPAN5, TIA1, ATP5F1A, TPT1, ACTA2, NUCLEOLIN, CBX1, NT5DC2, BAG2, RAB14, YWHAB, CALM2, YIPF4, MINPP1, DAZAP1, PPAT, CORO1C, RAB35, POLR2E, DTYMK, H2BC9, PRSS3, CAVIN1, PRPF8, RBBP7, RRAS, SIL1, GPX8, HPRT1, TRIM21, LYPLA1, LIMA1, YKT6, SH3KBP1, ENO1, NAP1L1, PSMB3, CRIP2, ARFGAP1, NHP2, NLE1, GSR, MRPL48, TANC2, CHP1, CPNE3, ZYX, TUBB4B, LSM14B, RMDN1, RAB5A, AP2M1, TGFB2, CDC5L, PSMB2, SNX8, GAPDH, HNRNPF, HNRNPA1, EIF4H, PIP4K2C, RPL22, CLTC, RNPS1, DNAJC3, PSMB1, CAP1, GRPEL1, U2AF2, PBX2, AK1, PSMB4, NOP16, SHMT2, TMOD3, PPIB, PPP2R2A, TIAL1, ITPA, TUBB2B, BCAS2, ANXA1, SLC4A11, HNRNPA2B1, SLC25A5, RBM17, RAB2A, DLST, RAC2, PSMD5, FTL, BCAP31, GPS1, PALLD, TLN1, SFPQ, RPS4Y1, ILF2, CDC42, DES, SOD2, GSDME, TRIOBP, CAMK2B, PAK1, HEXA, EIF3E, RALA, LBR, DPP7, SRI, SERPINH1, CKAP4, EEF1D, H1-2, DDX6, ANKRD40, TPI1, POFUT2, VPS8, RAB3B, RRP8, PSMA6, GAR1, CORO2B, RBM22, IDI1, FKBP5, CTSB, TKT, TGFB1I1, EIF4G2, MRPL12, GSTK1, GLUD1, CAMK2D, CSRP2, SARS2, EXOSC1, SPTAN1, RBMS3, ECHS1, H3C15, NDUFV1, PGK1, STT3A, EIPR1, VIM, EIF2B3, DCTN3, MAK16, TSN, DNAJA2, MARCKSL1, TSLIG3B, GFAP, CTTN, RPS4X, RPL10A, SLC25A3, PDIA3, UGDH, CNDP2, PGLS, LUZP1, RANBP1, PGD, APRT, LMNA, RALB, BYSL, CSRP1, RPL31, TMEM33, RBM8A, PAFAH1B1, PPM1F, IST1, TWF1, TNPO1, PARVA, CNOT11, ANXA2, SCRN1, ATP6V1B2, IGF2BP3, ADSL, RAB6C, MMP14, MYH14, RAB5C, PDHX, NRAS, DNAJB1, PRPF4, CYB5B, GGCT, RAN, RPL7A, DYNC1LI2, SEC62, SNX5, PSMA2, SPRYD7, ANXA5, LRRC17, CAPRIN1, GSTM2, DDX3Y, FUBP1, SMAD3, MAP1B, PIP4K2B, ATP6V1H, TMED9, NASP, RBMX, LRRFIP2, RPL7, HSPB1, ARID1B, GLS, SRPRB, RBMS2, DDX47, GORASP2, TUBB3, FLNB, PSMA5, TFG, EIF4G1, PFN1, ATP5PB, TRIR, SET, PEPD, NAP1L4, FLNA, TPM4, IMP3, ACIN1, PUF60, HMGA1, STAU1, PTMA, RCN2, PARP4, API5, ACTN3, CALR, EEF2, YBX3, PIP4K2A, SMAD9, DBNL, CDC37, CCT3, TPM1, REXO2, COL6A1, EIF5, TBL1XR1, UFC1, LACTB, PARK7, PRKAR1A, AK3, ASL, TXNRD1, RPL9, RCC2, CYP51A1, ENO2, CARS2, COL4A2, PAFAH1B3, CTBP2, AARSD1, PRDX1, CAT, PRPF31, FUS, NAMPT, KRR1, ANXA7, GSS, NHERF1, UBA3, UAP1, GANAB, DOCK7, JPT1, RPLP0, NONO, RPLP1, SMAP2, HSPA5, RBM34, HNRNPK, FKBP4, SMU1, LAP3, BDH2, RPL3, SHMT1, NPM1, NEXN, HSPA8, H2BC3, FLOT2, TACC3, HMGB3, RAP1GDS1, TMEM109, EIF3F, LUC7L2, RBM38, NUCKS1, RUVBL2, CBFB, MMAB, TUBA3C, RPS7, MAP4, MYL6B, CPSF7, CPNE2, ACOT9, KPNA2, SNAP23, MID1, CCT8, FXR1, UMPS, TSLIG3A, PRPF3, SNRNP27, EMG1, ATP5PO, WDR12
